Gene lists read by software from the paper's tables and supplementary files (Rummagene). Names were converted to human gene symbols, whatever the organism studied; row order is not kept.

Genes (5): C6, C5, C7, C9, LTF
Column: fvets-12-1702063.nxml-Table_1-Symbol

Genes (141): LGALS3BP, RNASE4, LUM, F12, AFM, LBP, AZGP1, HRG, F10, C4BPA, CD5L, FN1, HP, DDX10, ITIH1, AGT, C8A, CST3, JCHAIN, CPB2, TPM4, PZP, ACTG1, A1BG, CPN2, ALB, EPHX1, SERPINA7, HBB, APOE, ADIPOQ, APOC2, CFB, ITIH2, PROS1, IGFALS, HSPA6, HGFAC, CPN1, CAT, MGAM, C3, ECM1, POSTN, SIKE1, C8B, PFN1, CFP, BLVRB, BTD, RAP1B, ITIH4, THBS1, SERPINF1, C5, PROC, C6, CLU, SERPINA1, CAP1, AHSG, TAGLN2, ANXA2, VWF, SERPINA6, KLKB1, C7, APOA1, PLG, CLEC3B, CD14, PRDX2, APOH, SERPING1, SRGN, ITIH3, TUBB4B, C4A, FGB, SERPINA5, F2, APMAP, LPO, APOF, TGFBI, AMBP, MBL2, RBP4, C8G, C1R, CFH, TLN1, SERPIND1, A2M, C1S, CFI, B2M, HABP2, C1QB, F5, PKM, SERPINF2, GPX3, KRT75, APOA4, TTR, F13B, APOA2, CP, FETUB, FCN2, APOD, APOC3, SERPINE1, RTF1, TF, PON1, TREML1, F9, KRT1, SERPINC1, APOM, ACTN4, KNG1, VCL, APOB, ORM1, AKR1C1, ACE, LTF, C9, PPIA, GPLD1, GSN, VTN, PEPD, C1QA, QSOX1, FBLN1, GC, FGA
Column: Data_Sheet_2.xlsx-1_All_Proteins-Unnamed_9

Genes (65): ACTN4, TLN1, CLU, GPX3, ALB, POSTN, PON1, CFH, APOC2, SERPINF1, VTN, SERPINA7, MGAM, FBLN1, ITIH4, CPN2, F13B, ADIPOQ, F2, APOA4, C1R, VCL, LTF, FGB, KRT75, AGT, TF, APOE, CAP1, AHSG, C5, SERPINA6, JCHAIN, APOF, LBP, SERPINA5, LPO, APOH, KLKB1, ACTG1, C9, PFN1, C7, KRT1, ITIH2, CPB2, FCN2, IGFALS, VWF, A2M, F10, F5, TPM4, ITIH1, APOB, FGA, HBB, ANXA2, C6, CLEC3B, ORM1, PROS1, RAP1B, CP, RBP4
Column: Data_Sheet_2.xlsx-2_DRPs-Gene_Symbol

Paper: PMC12673616
